Source: Rummagene, which extracts columns of genes from supplementary tables. Genes are given as human symbols even where the study used another organism, and not in the table's order.

Genes (1184): RHO, SHROOM2, MYCN, CPAMD8, AJUBA, TERB2, KCNB2, KCNH5, DRP2, RYR3, FEZF2, VSTM4, SOX13, BMP5, OR2A1, RREB1, MYLK3, PDZRN3, APCDD1, HAP1, FOXA2, RFPL4AL1, FEV, P4HA3, SEMA6A, HOATZ, CLIC3, MAPRE2, PCDH17, UNC5C, RASGRF2, GRXCR2, MAL2, CACNA1F, PDE3A, DBX1, SYT8, KLK13, FAM174B, PDE6G, EMB, ASPN, C14orf39, GLI3, MYCL, KCNJ18, DLX2, ZNF311, GPR88, TNNI1, ADAMTSL1, HOXB13, SFRP5, EFCAB5, FSD1, HTR2C, CNGB1, BSX, OGN, TGFB2, PRPS1L1, SLFN13, MPP4, PREX1, ATOH1, OPRM1, AMBN, LRIT1, TLL1, LECT2, METRN, NUPR1, CYBRD1, PLXNA2, KRTAP5-5, DAB1, GREM2, GLB1L3, OTX1, ADRA1A, ZFHX4, HOXC10, C2CD4A, TMBIM6, SLCO4C1, MTNR1A, RBP3, TGM3, NTS, SSTR1, EMX1, NKD1, FOXD4, DSC2, OR13C3, FOXJ1, CALML5, SIX6, SPANXB1, PCDH18, ADH1C, SIGLEC1, ACSS3, HCAR1, MS4A4A, GRAMD1B, NPY, CADPS, ADAMTS12, AIPL1, ST8SIA5, SULF1, RPH3A, EGFLAM, STMN4, PPP1R3A, HLX, APOD, KRTAP10-10, RGS9BP, L3MBTL4, GJD2, MAGEC3, AKAP4, VASH2, MYOZ3, ADCYAP1, ABCB4, CABP1, EMILIN3, ADGRD2, TRPS1, UGT8, FOXE3, CA4, FGF20, TSPO, SEMA3E, WDR72, TMEM244, SOX2, STOML3, DSCAML1, GJA3, GPR15, PTGER3, CRB1, SLC19A3, IRX6, XPNPEP2, CLDN34, ISM2, RTP1, TNNI2, INPP4B, ANKRD33, PVALB, KRTAP10-11, TWIST2, TCP11X2, ZNRF4, KCNIP4, ZNF804A, EPHA8, CCBE1, RAX2, NFAM1, PATE4, HOXD4, CLEC18A, OR1J2, SOX9, DRC11, CSH2, KCNG4, STEAP4, PAPPA2, ALDH1A2, HS3ST3A1, USH1G, A1CF, KCNJ12, TNFRSF18, GRK1, CSAG3, CSRP2, GNGT1, CCDC169-SOHLH2, LHX5, KNG1, PRKCB, KLK11, ONECUT1, HES5, GPR62, KLK2, LRRIQ4, SLC13A1, SMIM24, COL21A1, POU2AF2, KRT83, KLRD1, HHIP, CACNA1G, CRX, GALNTL6, CRACR2B, EXOC3L1, OR1N1, NKD2, FOXA1, GC, DKK4, NGFR, ABCB11, PNPLA3, SPHKAP, GBX2, KRT19, SLC6A4, PKHD1, MYZAP, OR2A7, MYO3B, RSPO3, PDE6H, CHRM3, GRIK3, THRB, AARD, EMILIN1, MICAL1, PDPN, EPHB6, GPR179, FREM2, PDC, NWD2, GBP1, PLPPR4, CNGA1, GRM6, DAGLA, PRDM12, SERPINB11, LYPD2, HK2, MCOLN3, RBM24, MAGEC1, KCNA10, RALGPS2, CELF6, CSPG5, TMEM132B, FGF19, CCDC169, SPHK1, NTN1, ABCB9, YPEL2, FRG2, CRIP1, MDGA1, BCHE, FEZF1, HMGCLL1, SPINK4, CDH18, CNTN2, ITIH5, DRC1, ENAM, TRIM51, CILP2, RHBDF1, GBP7, PYY, ZNF516, PDK4, KLHDC7A, GNG3, KRTAP10-7, DSCAM, ZNF385B, PABPC5, TBX21, NEUROD4, GSTA1, PTPRK, PDE1A, SSTR2, BCL2, BNC1, NPHS1, CAPN6, LYVE1, TNC, DGKB, GABRA5, TMPRSS3, LGR5, EYA2, DMGDH, LMAN1L, KLK4, NLK, AHRR, CDX2, GNGT2, KIRREL2, MEPE, HOXB7, PDE11A, FAP, KRT34, NKAIN4, SLCO6A1, CFAP52, RNF175, TDRD5, CPNE4, GCG, KCNJ6, CD14, CASP7, TRPM1, PRPH2, LHX4, GUCA2A, INPP5D, PPP2R2C, FA2H, ENTPD8, ADGRL2, GDF7, GRID1, LILRB5, C6orf118, GABRR3, PTGIS, PRMT8, RAB33A, SPZ1, FSTL5, GNB3, RSPO1, CABP5, MOS, MYO7B, KLK3, RP1L1, RPL3L, COL23A1, TCN1, HCAR3, CFAP107, OR1Q1, KLK15, CACNA2D1, SLC14A1, LIN28B, AGXT, DTHD1, C7orf33, SLC35D3, SLC4A11, UGT1A8, KRTAP10-6, ZNF679, QRFPR, CXXC4, MIMS2, CASQ2, SLC1A7, TBX3, HOXD8, RGS21, TCERG1L, HTR1A, GPR61, PYDC1, MUC16, EPO, PCYT1B, CPN1, AANAT, WNT6, NBL1, PLPPR5, CACNA1S, MAK, SLC44A3, FMO2, EOGT, XDH, ROBO2, SRL, ATP2B3, GPR12, SP5, SCGB1D2, NCALD, ANGPTL2, CYYR1, PID1, UNC5D, GAST, FBN3, KCNJ3, NDP, RLN2, MAGEA3, WIF1, CCL8, HOXD12, DNTT, CRLF1, ARHGEF26, IMPG1, PTPRU, CNTNAP2, RFTN2, AQP3, PAX9, XAGE5, LPAR3, ADRB3, MMD2, PKP1, ASIC2, MC2R, SCN5A, GRIA4, TPH1, NEUROD6, DPPA5, CHST9, PCNT, TWIST1, HDC, SLC6A3, TULP1, ABTB2, SYNGR4, TMEM229B, OOEP, CACNG7, SPINK5, AQP7, HTR6, NEBL, OR4N4, CYP11A1, ZNF385D, RP1, CABS1, QPCT, MMP11, PATJ, NKAPL, KCNG1, DAPL1, KCNV2, DMRTB1, BOC, SEMA7A, SFRP1, CDHR1, PDX1, AMHR2, LMX1A, B4GALT6, OSTN, NFATC1, CDH24, NDST3, CDH7, GLYAT, FABP7, EHF, TM4SF5, MYO3A, MPPED1, SCML4, PLCL1, PPP3R2, RBMS3, TSPAN9, GADD45G, KIF21B, SLC4A1, CTAGE4, FOXI3, BAIAP3, ZAN, XKR9, FEZ1, CHIA, HOXC11, ABCA8, RPGRIP1, ADAMTS14, NEU2, CTNNA2, CCDC68, GNAT1, NR2E1, DCLK3, GABRR2, INSM2, PPP1R3G, NCR3, C1orf141, SFN, DYNLT4, CXCL14, GOLGA8K, ASS1, PIRT, ASCL4, CCDC89, ASTN2, C18orf63, NEUROD2, RASD2, EFNA2, AP5M1, TRIM63, GAB1, INHBB, ABO, GREB1L, FGF5, TNP1, TTR, HES2, EYS, NR0B1, BEST3, MNX1, ZNF215, FGF23, SV2C, ZNF804B, OR2H1, ARHGAP28, CTTNBP2, C1QL1, PRKD1, MYH7, PLA2G4D, HOXD11, SATB2, MAFF, TMEM207, NYAP1, KCNU1, KCNA5, DNAAF6, SLC2A4, ESRRG, HOXD10, SLC26A7, NUAK2, SYCP1, ADAMTS6, WNT16, PRR35, SGK1, DNAH5, OR1F1, IQCJ-SCHIP1, GLP1R, GPR139, GLI1, CHRNA2, MRAP2, TRIM58, DENND2C, DACH2, TBR1, MDFIC, GRIN2C, GABRA2, FAM216B, LLGL2, ARC, SLC5A8, GUCA1C, GALNT14, COL10A1, PREX2, DYNC1I1, OR2A42, MCOLN2, CALN1, ADCY8, PRAMEF2, OR2T8, MUC19, POU4F2, DRD2, TNNT3, TPTE, FAXDC2, NPVF, MFSD6L, GLI2, RORC, SPRR1A, SOX3, DSP, HS3ST5, OPRD1, NPS, UCMA, CCKAR, TPO, DAW1, OTOG, ANKRD35, LCNL1, GLYATL2, CCDC42, BHMT, NXPH1, SULT2A1, PTHLH, DMRTA1, KRT36, ASCL1, CXCR4, ITGBL1, FZD10, RFPL4B, HAPLN3, USH2A, FUT9, NTSR1, TAC1, FAT1, MSR1, IGF2, CSMD1, P4HA2, POU3F4, VSTM2A, SMIM10, SYT6, KNCN, MAS1L, IRX1, PEX5L, CUBN, POTEF, SLITRK2, VGLL3, KRT33B, ZFP36L1, DEFB119, OR5D18, NXPH4, DNAAF3, GABRG2, STPG3, GATA4, IL9, CAMSAP3, LRRC38, ZNF488, PRL, KRTAP10-5, OR1L1, OR14A16, HOXB8, MYC, HORMAD1, FCER2, C5orf46, SULT1C4, MACROD2, ZDHHC22, RAB20, PTPRO, KCNT2, NCMAP, NRG3, NETO1, SERPINB10, USP2, DISP3, MYBPHL, BARHL2, OTOP2, EPHA6, TSHZ3, RUNX2, ABCC8, CDH23, CLDN4, CMTM7, EVC2, MRC1, POU3F2, SPX, USP43, DNMT3L, GRIK4, ST8SIA2, PNMA3, BCO1, TNR, NPBWR1, ATP2A3, TBX5, A4GALT, DLX4, HMGA2, PRSS12, TRPC5, NNAT, SPMIP9, TPRX1, SLCO1C1, DAND5, TTC9B, CHRM4, DOCK10, DLL3, TSPEAR, TDRD9, F3, SPATA31E1, SP6, LRRTM3, TMEM144, SBK2, EDIL3, CHN2, RASSF8, CDX1, SPOCD1, APCDD1L, CCIN, EEF2K, PRAMEF14, TACR3, PDLIM3, TRIM49C, HAND1, EOMES, IRAK3, KCNJ5, SLC6A18, ZMAT4, NDNF, NRL, TMEM114, KCNN1, PTX3, HCN2, CACNA2D4, IL9R, AQP5, NXPH2, SOWAHC, TMEM239, GLDC, MDFI, TMEM171, HOXA1, SPSB4, ABCA6, SLC24A2, PTCH2, CPM, TRIM49B, PRODH2, GABRG1, TIGAR, GPR68, GRM8, FIBCD1, GPR50, ZNF462, CTAGE8, TMEM132C, LRTM1, SPNS2, LRRK1, MET, RNF183, RLN1, KRT16, FOXG1, OR2M3, STX3, GABRA4, FOLR2, BLK, TLX2, OTX2, TAL2, AGTR1, PLCH1, SLC6A19, KLHL4, SAG, ELF5, RD3L, MMP3, UBASH3B, GSG1L2, ITGA7, GAS1, NKX2-2, OR11A1, PITX1, CASQ1, COL25A1, GNG13, ENC1, EYA1, TGFB3, ENTPD2, SEZ6, SLC1A1, BSPH1, SCGB2A1, NKX2-5, TEKT1, CCDC172, ETV3L, EVX2, MME, KCNK9, PALM3, WNT9A, ILDR2, GRIN3A, RASGEF1C, PNCK, FZD1, FLNC, ROM1, HOXA13, OBP2B, ASPDH, MAGEA12, SLC2A14, IGSF21, MSC, CLMP, NLRP11, PTPRR, PAWR, CPNE6, CD19, AHNAK, HS3ST2, OR2T33, FLRT2, ANKUB1, KCNQ5, SHOX2, TMEM260, CABP2, FAT2, CLDN1, DKK2, LACTBL1, PTPRQ, FRMPD1, IFITM10, HOXA2, KLF1, DRGX, DOK6, ITPR3, NHLH1, GOLGA6L2, ZC3H12A, PROKR2, RASSF9, DMBX1, KCNH6, GHRHR, CRYGD, WNT10A, SMIM43, OR2AT4, TRIM48, LBX1, NPY4R, GFRAL, LAMC3, DMRT2, CFTR, PI16, TSHZ2, CAPN8, HOXD13, POU3F3, OR1B1, LRP8, GPR78, RGS9, NOTO, PTGDS, RALYL, NDST4, NTN5, HOXC6, COL27A1, HMX3, ABLIM3, PRAMEF17, KRT31, KRT3, KCND2, OR2W3, CLC, ANKRD6, OR13C9, KIF26A, TKTL1, NPAS1, NID1, NEU4, CLEC10A, LEMD1, CA14, TNFSF14, INSC, NYX, ID2, RAMP3, SLC13A2, THBS4, RERG, TSPAN18, SNED1, SYNPO2, MGP, IMPG2, ANKRD33B, ZC3H12C, VTN, HPCA, XIRP1, NOTUM, GSG1, RDH8, PRAMEF8, ABHD12B, CNGB3, KCNJ11, SNCAIP, KRT222, LHX3, RCVRN, MBOAT1, EPHA1, SLC6A5, CPLX3, KASH5, NTRK3, SRGAP1, DEFA5, TLX3, CROCC2, ZFP42, IGFBP5, NPR3, AKR1C4, CNTNAP5, MAP7D3, CACNG5, SAA4, CHRNA1, OR2K2, HOXA5, MAGEA11, GCNT2, MCC, DIRAS3, SOSTDC1, ITIH2, DLX1, GIMD1, HOXC12, LTC4S, WDFY4, PRAMEF19, GRIK2, KCNA1, DRAXIN, ZNF716, PRLR, DCDC1, ARHGAP36, HES3, PLSCR5, STRIP2, NRTN, GPR63, CCER2, MYO1H, TPD52, BST2, KIF12, LRRC18, MYL7, EMX2, MID1IP1, PTCH1, GARIN6, TNNT2, PTGER2, CRISP2, INHBE, SCN7A, CHST1, KLK10, TH, RD3, KLK12, MPP3, HOXD1, IP6K3, TFAP2D, RRAD, OR13C2, PPM1H, ALDH1A3, SYBU, UNC119, POU6F2, REG1B, KRT14, EPHA7, DDX31, MMD, WFIKKN2, HMX1, DLX3, KIAA1210, TAMALIN, IL27, FGF6, GPRC5C, OSBP2, IGLON5, PITX3, PAQR9, C2orf66, MLN, HOOK1, NR2E3, ARL4D, TRPC7, PAPOLB, RESP18, CPLX1, CHST8, CHGB, LRIT2, DLX6, KRTAP11-1, MYRF, GCGR, PRAMEF20, EDN2, KRT32, SYT4, TEX15, ACTN1, PPP1R17, NEUROG1, FOXD4L5, CRYBA2, UBE2QL1, PGM1, SMOC2, PCDH11X, POU5F1B, GYPA, SLC13A3, CRIP2, PLXDC1, PRIMA1, MAP1LC3C, SPATA12, SLC22A8, TTC6, HOXD9, OR12D2, GLRA1, LCN15, CPLX4, SAMD7, ASCL5, TMPRSS6, TPPP3, ABCA7, GRIP2, HSPB2, TRIM49, CTAGE15, KCNA3, MATK, GRIK1, FTCDNL1, SCG5, SMPX, KCNJ2, PSKH2, IL2RA, SNTG2, PLXNA4, CALCB, TTBK1, PRR32, ESRRB, TRPM3, SSTR4, FGF10, HOXC13, TMC2, GLYATL1, GAL, OR10W1, GK2, ALPP, GUCY2D, ABCG4, PTH2, CYTL1, FLT4, MYLK2, IL22, PBX3, BARHL1, CLCNKA, TMEM233, SI, NPFFR2, MYOCD, IQCF3, ESYT2, MC5R, PPFIBP1, GCK, ABCA4, POTEE, NTF3, KRT17, ADPRHL1, C14orf180, FAM178B, SST, TBX18, RTP5, KERA, NRIP2, PLXND1, MYL10, MAB21L2, NMNAT2, ELSPBP1, HOXC9, LDHC, EPHB4, ANO2, HOXD3, KCNN4, RXRG, OTOP3, TPBGL, ZFR2, RSPO2, NPW
Column: vdaf194_suppl_supplementary_tables_3.xlsx-DE_genes_SHH_vs_other-Gene_name

Genes (1183): FLNC, INSC, HOOK1, SNCAIP, ANO2, SAMD7, HTR2C, USP43, GLYAT, INPP5D, KCNN4, HLX, PDC, LMX1A, ALDH1A3, CXXC4, SCGB2A1, PYDC1, HK2, POU3F3, GUCY2D, CTAGE8, GPR63, TFAP2D, PRL, CXCL14, OR2K2, EPO, DRC1, DBX1, MEPE, OR1Q1, MME, OR11A1, OR13C2, NTN5, IL9R, TMEM132B, RBM24, KRTAP10-6, TMEM244, C7orf33, FLT4, CALN1, RHBDF1, LGR5, RASGEF1C, CRIP1, MYOZ3, NKX2-2, KIF21B, CACNA1S, KRT83, RYR3, SEZ6, ID2, ZFP36L1, CNTNAP5, RBMS3, PATJ, SLC22A8, MMD2, MUC19, LEMD1, SSTR2, UGT8, SATB2, OR2A7, RP1, CAPN8, NEUROD6, TRPM3, USH2A, RAB20, PLCL1, RGS9BP, FSD1, CLMP, NYX, PTCH2, RERG, PDLIM3, IGF2, INHBB, RALGPS2, HHIP, ZNRF4, ARHGAP36, FRMPD1, SPOCD1, OPRM1, OOEP, HES2, TTC9B, C2orf66, ABCB11, GYPA, BCL2, CHST9, DAB1, MGP, DMRTA1, OR2AT4, SLC13A3, HES3, VGLL3, SLC6A4, LYPD2, OTX2, TSPAN18, PABPC5, RFTN2, FSTL5, TH, ZNF462, PTCH1, GREM2, EMB, HOXA2, PPP1R17, SEMA6A, MYH7, MYO3A, DNTT, GPR88, EOMES, RGS21, RESP18, PRR32, CMTM7, MAL2, MRC1, BEST3, FAT2, PLSCR5, PAQR9, NPW, KCNJ11, LIN28B, HTR1A, KLK3, HOXC11, BARHL1, POU3F2, DDX31, ACTN1, RALYL, NR2E1, NDST4, ROM1, VSTM2A, AJUBA, FOXI3, KLK2, PYY, HES5, TTR, DRGX, KRT31, KRTAP5-5, BAIAP3, ACSS3, SLC1A1, MATK, LCN15, PRSS12, AP5M1, GPR61, ENAM, STX3, IMPG1, DLX3, ENC1, KCNT2, PKP1, HS3ST3A1, GPR62, C14orf180, XIRP1, SNTG2, GLP1R, GPR179, GPR68, A4GALT, GUCA2A, TBX3, P4HA3, CD14, GOLGA6L2, AQP7, TSHZ2, SOX13, AQP5, C6orf118, UBE2QL1, CELF6, SPMIP9, ASTN2, CABP1, SOX3, AARD, GBP1, SLCO6A1, CPLX3, RFPL4AL1, SLC19A3, CILP2, TRIM49B, OR2H1, KRT19, EFNA2, RAX2, XKR9, SYCP1, ABCA6, CFAP107, TRPC5, CHRNA2, FEZF1, SEMA7A, GAB1, RD3L, ARHGAP28, HCN2, NLRP11, LBX1, TCERG1L, TMPRSS3, KCNQ5, DYNC1I1, GBX2, EFCAB5, DACH2, GRID1, NEBL, NRL, CDX1, HS3ST2, XPNPEP2, FAXDC2, COL27A1, GC, KCNIP4, SPNS2, SYT6, VTN, NHLH1, NRTN, GALNTL6, PRAMEF20, CASQ1, CYYR1, A1CF, TSPAN9, FAM178B, HAND1, XDH, SFN, BSX, CTAGE4, PTGER3, SPANXB1, XAGE5, KCNH5, KCNV2, FZD10, CNGA1, GCGR, GRIK2, MDFI, STPG3, NRG3, ZAN, IGFBP5, MAP1LC3C, UGT1A8, NEU4, SPATA12, AQP3, NWD2, GOLGA8K, BLK, CNGB3, MMP11, CASQ2, OSBP2, SLC35D3, NPFFR2, MAK, GRK1, CACNG7, KCNU1, TMEM171, NPBWR1, HOXC13, NCMAP, EPHA1, PTGIS, FOXG1, KASH5, NUPR1, CACNA2D4, IL9, DRC11, SULT2A1, PTPRR, HOXA13, CASP7, CTTNBP2, FAT1, NEUROD2, POTEE, DENND2C, NPS, IRAK3, NXPH1, NKAIN4, ESYT2, GLI1, BHMT, NDNF, MYO1H, FBN3, RLN1, KCNA5, TRPM1, GRIK1, SMIM10, MAFF, SLC2A14, NTN1, POU2AF2, EDIL3, NPVF, GABRR3, KCNK9, MRAP2, PRAMEF17, OR2T8, GCNT2, TNNI2, TSPO, POU3F4, SI, OBP2B, CRB1, SLC44A3, RORC, RAMP3, SPX, SYT4, LDHC, CSRP2, CPLX1, IQCF3, DTHD1, TRIM48, IQCJ-SCHIP1, F3, ARC, GRM8, HS3ST5, BST2, ZFP42, KRT17, HOXB13, GNG13, GRIN2C, MTNR1A, CFTR, SMPX, CLCNKA, PPP2R2C, CHIA, KCNH6, POU5F1B, DKK4, LLGL2, TEX15, EDN2, PBX3, PLCH1, GNGT2, TPH1, ANKUB1, SEMA3E, GLYATL2, TRIM63, AGXT, ZNF804A, KCNG4, LRP8, ST8SIA2, PAWR, KCNJ3, HMX3, ZC3H12C, DNAAF6, CPNE6, CHST1, TNP1, SFRP5, DMBX1, GFRAL, NKX2-5, GLYATL1, ZFHX4, LRRIQ4, MET, TACR3, SIX6, TLX3, RPL3L, DEFB119, TKTL1, SLC4A1, MCOLN2, CRISP2, HOXB8, ZNF385D, KRT32, LRRK1, ZNF516, CACNA1F, IFITM10, CD19, MYLK2, LTC4S, KRTAP10-11, CCDC89, CPNE4, SERPINB11, ZFR2, OR4N4, NETO1, KIAA1210, RTP5, PTPRK, TDRD5, WDFY4, KLK11, AHRR, TGFB3, GPR139, TNNT2, KCNA1, CNTNAP2, ARL4D, TMPRSS6, ENTPD8, DISP3, OR1L1, GCG, RP1L1, FGF10, FAM174B, TDRD9, WNT6, PRKCB, DLL3, LMAN1L, GABRG2, AKAP4, ZNF311, TPRX1, SP5, GJD2, CRYGD, RNF175, FOXE3, CYP11A1, EVC2, ZNF679, HCAR3, SPZ1, NUAK2, DLX4, MYO7B, FEZ1, DMRTB1, WNT9A, MACROD2, PAPOLB, GLB1L3, ZDHHC22, FTCDNL1, PTPRQ, ESRRG, FEZF2, TMEM207, ROBO2, UNC5C, GAS1, TRPS1, CDH24, TM4SF5, SFRP1, RFPL4B, PSKH2, GNAT1, CSMD1, PDE11A, GK2, CFAP52, SLC1A7, TPPP3, ANKRD6, ITGBL1, PRKD1, THRB, KLHDC7A, TRIM49, OR1F1, NBL1, KCNJ6, HOATZ, ADGRD2, TNR, CLC, NEUROD4, CA14, TRIM49C, ABLIM3, FEV, CSPG5, HOXB7, MOS, GNG3, FUT9, HMX1, MPP4, NGFR, MYBPHL, EPHA6, COL21A1, C2CD4A, ATP2A3, GLDC, KRT34, IMPG2, ISM2, NID1, ITPR3, LHX5, FGF20, MID1IP1, SLC5A8, POTEF, MYRF, CHN2, FREM2, SYNPO2, ANKRD35, DSCAM, OR2A1, PROKR2, SOX9, HOXD4, NDP, PCDH17, TMEM239, TCN1, HDC, WDR72, PDX1, CCDC169-SOHLH2, DAPL1, CHRNA1, GRM6, IGSF21, HOXA5, GJA3, ASCL5, SLFN13, HOXD1, KCND2, BCO1, TTBK1, AIPL1, RHO, DKK2, HOXD3, NRIP2, QRFPR, TRIM58, CTNNA2, PCDH18, ILDR2, C5orf46, INHBE, KCNJ18, SLC2A4, RD3, OTOG, TMEM233, GPR50, PTPRU, MYZAP, CRLF1, ABCG4, TLL1, SOWAHC, MFSD6L, FGF23, ABCA4, SHROOM2, TLX2, TPTE, HOXD9, ADAMTS12, MLN, HOXC12, PCDH11X, PIRT, SSTR1, GRAMD1B, GCK, SLC6A19, KRT16, CDH7, PNPLA3, PDK4, SPINK5, ATOH1, TMEM229B, SAG, DRP2, LHX3, PITX1, RRAD, SOX2, DNAAF3, SCN7A, MICAL1, CRX, BSPH1, DRAXIN, TTC6, RSPO2, NPHS1, PLXDC1, PPP1R3G, ST8SIA5, KLK15, SLC6A5, HMGCLL1, DAW1, IP6K3, EPHB4, SBK2, MAP7D3, PRAMEF14, PLXNA2, CNGB1, FCER2, ZNF716, MDGA1, NTS, PCYT1B, FRG2, GIMD1, MAB21L2, VASH2, HOXD13, NR0B1, THBS4, PNCK, TEKT1, NXPH2, GARIN6, SLITRK2, PALM3, CUBN, UBASH3B, SLC26A7, ADAMTS14, NEU2, KRTAP10-7, APCDD1L, TGM3, ZNF488, DRD2, ADAMTS6, OR2M3, KIRREL2, GPR15, PRMT8, KRTAP10-5, FOXA2, PREX2, NKD2, QPCT, TAL2, CLEC18A, PTHLH, RLN2, NCALD, KLHL4, TIGAR, SCGB1D2, TCP11X2, LILRB5, PAX9, GABRA4, FLRT2, TBR1, CCDC68, RASSF9, KRT36, SCG5, CCL8, KNG1, LACTBL1, NMNAT2, MMP3, ZMAT4, NFATC1, CHRM3, CNTN2, AANAT, ALPP, PTX3, TSPEAR, GRIK3, USP2, PTGDS, ARHGEF26, CCER2, NEUROG1, PLXND1, PRPH2, ANKRD33, PPFIBP1, DLX6, NPAS1, TBX21, UNC5D, TNNI1, GDF7, GREB1L, GSG1, TMBIM6, NR2E3, OR2A42, FAP, CPN1, CYTL1, FOXD4L5, GPR78, HOXD10, ASPN, DIRAS3, UNC119, SPHK1, USH1G, KCNA3, CLIC3, EPHB6, SP6, CDX2, NCR3, TMEM114, HPCA, HORMAD1, CCDC172, MSR1, LRRC38, HCAR1, DYNLT4, PRR35, EYA2, RXRG, CABP2, CLDN1, LPAR3, MNX1, CADPS, PI16, FOXD4, SRGAP1, PRIMA1, ELF5, KCNG1, TRPC7, COL10A1, PPP1R3A, ONECUT1, INSM2, SIGLEC1, MCC, OTOP2, NDST3, CLDN4, GABRA5, CDH18, LHX4, CACNA1G, TMEM144, MPP3, FAM216B, RASGRF2, NNAT, CXCR4, MPPED1, ABHD12B, SMOC2, TPBGL, KIF26A, KLF1, LRIT2, GRIA4, ZC3H12A, MAS1L, DCLK3, STEAP4, PITX3, GALNT14, RASSF8, SCML4, DCDC1, SERPINB10, MYOCD, DOK6, EMILIN1, CHGB, OGN, EMX2, OTX1, OPRD1, CCBE1, NXPH4, TBX5, SMIM24, MYL7, WFIKKN2, EXOC3L1, PPM1H, BOC, MYO3B, PRODH2, PGM1, CDH23, SLCO1C1, SULF1, ASPDH, ENTPD2, ELSPBP1, SV2C, ANKRD33B, CABS1, LCNL1, EPHA7, KLRD1, PRAMEF8, OR13C9, TBX18, SCN5A, UCMA, EOGT, PRPS1L1, RDH8, ADCY8, TERB2, OR5D18, FIBCD1, EMX1, NYAP1, DMGDH, KERA, KLK4, OR1B1, NLK, RSPO1, KCNJ12, PATE4, PPP3R2, TWIST2, RBP3, MC5R, SPRR1A, GSTA1, PDZRN3, DMRT2, POU6F2, FGF6, DNAH5, ATP2B3, OR12D2, SLC4A11, DEFA5, GRIK4, PRDM12, FABP7, GRXCR2, TNFRSF18, SPATA31E1, RAB33A, IL2RA, OSTN, CLDN34, GLI2, SSTR4, FGF5, CACNG5, ASIC2, DSP, ADGRL2, MSC, PID1, MYL10, BNC1, PTH2, CRIP2, FGF19, CHST8, SPINK4, SHOX2, MAPRE2, TSHZ3, NOTO, GAST, PRLR, P4HA2, HOXC6, LRRTM3, BARHL2, KRTAP10-10, FOLR2, AKR1C4, PKHD1, TMEM260, ABTB2, PCNT, C14orf39, OR2T33, WNT10A, GABRG1, ZNF215, LRRC18, CAMSAP3, BMP5, TNNT3, HSPB2, NOTUM, EHF, GLRA1, MAGEA3, TPD52, GATA4, KRT14, TULP1, FZD1, OR2W3, CDHR1, OR10W1, AMHR2, CSAG3, ZNF804B, PTGER2, MCOLN3, KLK12, ALDH1A2, AGTR1, HOXD11, CYBRD1, CCDC169, CTAGE15, STRIP2, ASS1, CSH2, IL27, KRT3, TPO, PDE6H, APOD, PAPPA2, PTPRO, HOXD12, DGKB, KCNJ2, CPM, MDFIC, RCVRN, MYLK3, ADH1C, ASCL4, L3MBTL4, ADPRHL1, RASD2, SLCO4C1, ABCB9, PRAMEF19, DLX2, NPR3, CPLX4, PDPN, DAGLA, VSTM4, NKAPL, CALCB, WIF1, METRN, GBP7, MYC, OR1J2, PLA2G4D, C18orf63, IRX1, PDE6G, ABO, ADCYAP1, EGFLAM, SYBU, GHRHR, TAC1, GPR12, KCNJ5, ITIH5, CLEC10A, GUCA1C, RTP1, PLPPR5, GNB3, MAGEA11, AHNAK, KLK10, KCNA10, CCKAR, LRTM1, ITIH2, ZNF385B, TWIST1, GAL, SLC6A3, LRIT1, NKD1, CROCC2, MYCN, ADRB3, SAA4, POU4F2, KCNB2, PDE1A, DLX1, DOCK10, SGK1, YPEL2, SLC13A1, C1orf141, INPP4B, ADRA1A, DSC2, TNFSF14, CHRM4, EMILIN3, GADD45G, KNCN, KRT33B, ANGPTL2, CABP5, IGLON5, MAGEA12, LAMC3, NTF3, RPH3A, NPY4R, TNC, COL25A1, NTSR1, EYS, ABCA7, MC2R, ABCC8, SYT8, CAPN6, HTR6, MYCL, GNGT1, PLPPR4, KIF12, MS4A4A, CRYBA2, EYA1, PRAMEF2, STMN4, OR1N1, WNT16, KCNN1, TAMALIN, PREX1, MAGEC3, HOXD8, IL22, SNED1, GSG1L2, APCDD1, SULT1C4, REG1B, RREB1, MUC16, GRIN3A, FMO2, TRIM51, KRT222, CCIN, EEF2K, EVX2, OR14A16, RUNX2, MMD, ABCA8, HAPLN3, MAGEC1, DNMT3L, NFAM1, ESRRB, C1QL1, MIMS2, ABCB4, BCHE, KLK13, CPAMD8, STOML3, CACNA2D1, CCDC42, RGS9, OTOP3, SLC24A2, TGFB2, DPPA5, IRX6, SRL, HOXC10, FOXA1, DAND5, CA4, SPSB4, ITGA7, AMBN, KRTAP11-1, TMEM132C, PVALB, OR13C3, SST, LECT2, PDE3A, HOXA1, FOXJ1, B4GALT6, RPGRIP1, EPHA8, NPY, NTRK3, RNF183, COL23A1, CRACR2B, CALML5, LYVE1, HAP1, HMGA2, GABRR2, TMC2, RSPO3, PLXNA4, FA2H, DSCAML1, SLC13A2, ASCL1, GABRA2, MBOAT1, SLC14A1, HOXC9, ADAMTSL1, PEX5L, SPHKAP, GRIP2, PNMA3, GPRC5C, GLI3, ETV3L, SLC6A18, SYNGR4, SOSTDC1
Column: vdaf194_suppl_supplementary_tables_3.xlsx-DE_genes_SHH_vs_other-HGNC_ID

Genes (776): NTNG1, NGFR, WNT6, GRIA2, DKK4, LMAN1L, GSG1, TLX2, MPP4, OR1Q1, TULP1, SLFN11, GPR61, GARIN5B, KCNG4, MYOCD, AIF1L, COLGALT2, PTGDS, PLXNC1, CACNA1A, GRK1, WNT10A, JPH4, HS3ST3A1, EDA2R, TGM3, POTEF, BARHL2, KCNA2, NHLH1, KLHL13, LYPD2, CXCL14, CCER1, LMO1, FAM110C, ROBO3, DCT, PDE1C, KLHDC7A, RBP1, ADGRA1, OGN, NRL, DAB1, ATP6V0D2, GPR87, PCK2, CPLX3, BSX, EPB41L4B, AQP7, CAV3, TRIML2, GRIA4, BMP4, POU3F2, CSAG1, PRR35, MYOG, TP53AIP1, CCND1, CDHR1, SLC6A17, PAX3, SLC4A8, EML1, PCDH11X, RP1L1, SYCE1, PDX1, MC4R, FKBP10, GFI1, GCNT2, OPALIN, SSTR1, F9, APOD, GCGR, ADCYAP1, NPFFR2, CYP4F2, LCNL1, PDC, C1QL1, CHRM4, FGA, GABRR1, VSTM4, ENPP3, BNC1, BLK, IGFBPL1, RPRML, RBM24, DISC1, IAPP, PLEKHG6, RPH3A, GPRIN2, PPP1R14C, PAQR9, SOX3, DKK1, GUCA1C, SPTLC3, CLMP, LRP2, RP1, MAP1LC3C, TKTL1, OLIG3, MYCL, MLC1, SHOX, RASGRF2, TNFRSF19, RCVRN, GABRA5, PDLIM3, ARHGAP9, USH2A, COL13A1, VIPR2, XPNPEP2, GJA3, CABP2, SNTG2, SFN, RSPO2, SLITRK1, PI16, FEZF2, AANAT, PCNT, KCNJ18, TYR, RORC, ANKRD35, ODAD2, PRDM12, OR2W3, KRT32, SMLR1, CRTAM, GABRR3, ABCB4, COL25A1, HCAR1, FOXG1, PDPN, WDR72, MYO16, CYBRD1, IL9R, NR2E3, MAGEC3, ANO2, PLPPR5, TNFRSF11B, RTN4RL1, NTN1, SORBS2, GPR88, SPNS2, TNFRSF9, HMGN5, CCIN, BCL11B, GBP7, ADAMTSL1, AGXT, SLC1A7, AIPL1, WIF1, DCHS2, SPMIP9, C20orf141, WFIKKN2, PROM1, NPW, CSAG3, MMP17, DRD2, NIPAL1, MDFIC, FAM133A, AKAIN1, GPR78, ARHGAP36, ITIH2, MAGEA12, WNT11, RGS9BP, PLSCR2, PDE11A, COLEC12, POSTN, ZNF521, CLIP2, CPNE6, SOX9, SLC6A18, MDFI, STMND1, ANKRD34C, KNDC1, MC5R, CT45A1, TNNT1, ASCL1, AKAP6, AMHR2, NKD1, CRB1, SHD, VSX2, ZAN, RXRG, CD19, KCNH6, FAM216B, ZNF99, ARR3, POTEE, PKHD1, RNF112, SLITRK3, FOXB1, GRB14, PAPPA2, LRIT2, INSRR, GNGT2, CRX, KCNMB1, SULT1C4, LHX5, SLC6A19, GNB3, GALNT15, PNPLA3, SLCO2A1, TFAP2A, LHX3, REDIC1, EMID1, EN2, KANK4, BCL2L10, HAND1, TACR3, SEMA3F, ASCL2, HSPB3, KCNH5, CHDH, NRIP2, MSX2, TMEM98, CLC, LIN7A, PTH, FIGN, FSTL5, RPRM, NEBL, MYZAP, TRPM1, LAD1, LYVE1, HCAR3, MNX1, CER1, LIN28A, ANKRD33B, KRT9, PALMD, SULF1, OR2T33, MATK, RAX2, PDE6A, TMEM144, DEFB124, ALDH1A3, TAL2, ETV3L, PLPP4, CDX1, GLI2, PRODH2, TRABD2A, GPR160, CLU, VTN, FOXL2NB, ASTL, OR1J2, MSR1, NEUROD6, IRX6, TMEM235, GLI1, APP, IL20RA, TRIP10, SLITRK2, PSTPIP2, ELF5, GPR155, ABCD2, KLK10, TTR, CCDC172, MAGEA10, DIRAS2, CHIA, GCG, INSC, BMP10, DMRT2, TEK, CAMKV, GNGT1, KRTAP10-11, TGFB2, GRXCR2, SST, TMEM229B, MYOD1, SCG5, GABRE, CNPY1, OR1B1, PLCZ1, IMPG2, IMPG1, ZFP42, ILDR2, SLC26A7, RFTN2, BMP5, SP5, CLEC4C, CNGB1, PRSS21, RAET1L, CSMD1, LAMP5, ADRB3, OSTN, RNF43, RASGEF1C, LRRC55, TNFRSF18, SH2D3A, C6orf141, INHBB, PDGFC, KCNA1, CRABP1, TSPEAR, DAPK2, APBA2, CDH23, PRLR, DNTT, DOK5, CPED1, PLA2G12B, LCN15, PRR23A, ADGRG1, CFHR3, PRPH, TMEM244, SLCO4C1, A4GALT, FAP, GSG1L2, ABCA7, ATOH1, SOX2, SPINK5, LOC122455340, PDE6H, TFAP2C, DLX1, CNTN6, CHST9, CNBD1, ELSPBP1, HMGA1, GATA5, PPP1R3A, TRPC3, ADGRG3, MOCOS, PABPC5, TPO, HHLA1, OR2AT4, CSAG2, LHCGR, FGF2, OSR2, DOCK9, NPTX1, KRT82, COL21A1, AFF3, SPATA3, SLC4A11, SPHKAP, KCNJ12, EGFR, SLC38A5, GUCA2A, NKX2-2, RAX, ARHGAP18, FAM43B, CHL1, TMEM169, CACNA1S, SLC22A16, RSPO1, LHX9, FGF20, C10orf105, PAX6, LGALS12, TPBGL, DACT1, CCDC89, FRRS1L, CTCFL, WNT5A, NOVA2, LEFTY2, KCNJ1, ANGPTL2, EPHA8, MROH2B, CDH4, SPOCD1, MYCN, PNLIPRP1, FZD1, HHIP, GREB1L, NRG1, NDST4, FGF19, BCO1, ELN, DPYS, KLK4, F3, NEFM, MAGEA6, PCOLCE, PRAP1, TCERG1L, KCNQ5, EVC2, ADGRD2, EBF2, FOXP4, KIRREL2, CFTR, APOBEC4, HUNK, SLC35D3, GRIN2C, MC2R, SLC14A1, GLI3, AHNAK, DSC3, HLX, ANKRD33, PAX1, UPK3A, BANF2, KSR2, RGPD3, NPR3, CCER2, OR14A16, TFPI2, ABLIM3, ACTL8, SLC7A3, PALM3, GABRG2, PTX3, MYC, EIF4E1B, ST6GAL2, ROBO2, COL19A1, HLA-G, HAND2, EDN2, CYP4F12, CRLF1, SLURP1, CLDN1, FBXL7, PYY, PPP2R2C, CNGB3, ASIC4, RDH12, APCDD1L, PCOLCE2, RBP3, HOXA1, SLC13A4, ISL2, IL18R1, OC90, ITGBL1, TTLL10, SMOC2, PPP1R17, CPNE7, ASCL4, C2CD4A, HCN2, PCGF5, ELAVL3, CACNA2D4, FGF9, TTC9B, EDN3, KCNV2, GAB1, PRKCB, BOC, NXPH4, KRTAP10-10, LMOD2, TRIM58, USP43, SRL, CYYR1, FAM131B, KRTAP10-6, RASSF9, DLX5, RTP5, POU3F4, NXPH1, ENAM, ITIH5, IRAK3, FGF14, BOLL, TMEM176B, RGL1, GRM8, TBX21, LAPTM4B, MYO7B, TNFSF14, GNAT1, MUC19, KIAA1210, PGC, SBK2, BSPH1, KIF26A, SMARCD3, CT45A10, GUCY2D, RNASE8, MOB3B, ZFPM2, TERT, TAMALIN, EXPH5, COL27A1, RABGAP1L, FGF5, GNG13, PDE6G, RDH8, RS1, XCL1, SNCAIP, TAC1, ADRB1, TPRX1, TPPP3, GCK, NKD2, ABHD12B, OPRM1, ABCA4, CPA5, KPRP, CMTM5, TMEM278, SLC2A14, OR2AK2, MYOC, NKAIN4, MGAT4C, GLYAT, IL1RAPL2, ESYT2, EVPL, MYL1, PCSK2, KRT35, PRPH2, ATP1A2, NDP, USP2, POU5F1B, LRRTM1, LOXL4, OR2T8, CXCR4, KRTAP10-7, JAG2, ARL4D, MAGEA4, NMNAT2, RALGPS2, CYP26A1, ADORA1, SAG, XDH, FAT2, CABP5, CCDC122, NEU2, LRRC4B, RPL3L, KCNJ6, PHYHD1, EHF, GSG1L, NAV2, TNNT2, TMEM176A, RD3, CFAP52, GBX2, CPLX4, DKK2, PCYT1B, CTTNBP2, FOXL2, DMBX1, RD3L, MYL7, BEST3, TSHZ3, LEF1, PPP2R2B, LACTBL1, SFRP1, GLYATL2, ASPG, KRT83, HOXC13, ATP2A3, CNTN2, ABCG4, PCSK9, CLEC10A, IL25, KRT17, IGF2, RUNX2, FZD10, FBLN1, POU3F3, TMPRSS3, CDX2, NPHS1, SLCO1B1, GLIPR2, FOXA3, CARD18, MTNR1A, SLC5A12, BDKRB1, DAND5, RNF175, EYS, PRICKLE2, OR9Q1, AKR1B10, NDST3, CLYBL, GPR68, CA14, MUC7, NOTUM, IGLON5, GLP2R, NTN3, UBASH3B, FAM181A, TDRD9, APC2, AQP4, TSTD1, DEFA5, CCL13, TRPC7, TNP1, CALCB, SEMA6A, ART3, SATB2, CNGA1, HECW1, DMRTA1, GAD1, GALP, RPTN, DRGX, DOCK8, TNC, PIRT, SAMD11, ASMT, CROCC2, SI, UGT3A1, EN1, CEMIP, LOC102723475, METRN, C16orf89, FABP7, PCDHAC2, NPVF, EMILIN3, MAB21L2, LRRC18, PDGFRA, CABP7, ROM1, C1orf232, EYA1, KLK3, TWIST2, SOSTDC1, RSPO4, OR1N1, CACNA1G, TGFA, APELA, KRT14, NALCN, TNNI1, SAMD7, FLRT2, SLC24A2, MCF2L2, SSTR4, MAGEA3, SCGB1D2, GNG3, IRX1, GAS1
Column: vdaf194_suppl_supplementary_tables_3.xlsx-DE_genes_Gr3_vs_other-Ensembl_Gene_stable_ID

Genes (788): VTN, FAP, REDIC1, RALGPS2, PCK2, MSX2, ATOH1, CRB1, BNC1, NMNAT2, BMP5, CROCC2, CPLX3, LGALS12, GLI3, TEK, NIPAL1, C6orf141, TMEM144, WNT11, IL18R1, MATK, FZD1, MYC, XPNPEP2, KIF26A, OPRM1, LYPD2, PTGDS, SAG, DPYS, PPP2R2C, NRIP2, HLA-G, KCNJ6, CAV3, HMGA1, KRT35, UPK3A, CABP2, SOSTDC1, TTR, PSTPIP2, IRAK3, HLX, C10orf105, LRRC55, NCR3, CPNE7, EYA1, FOXG1, GUCY2D, MGAT4C, EDN2, SP5, RP1L1, DRGX, RCVRN, WNT5A, RFTN2, C1orf232, DMBX1, HUNK, MYO7B, NPVF, TMPRSS3, GBX2, PRKCB, NKX2-2, RPL3L, SLC14A1, ARHGAP18, TRABD2A, INSC, CYP4F12, PCSK9, ABCG4, IAPP, DOCK9, CRTAM, PAX3, CLDN1, PCYT1B, MAB21L2, CACNA1S, SLC4A11, PNPLA3, RORC, DOK5, ADCYAP1, CA14, ADAMTSL1, DAPK2, TNNT1, GABRR3, SMARCD3, HHLA1, TCEAL6, SORBS2, CNGB1, TRPC7, OR1Q1, SAMD7, LCN15, MPP4, LRRC4B, TP53AIP1, GFI1, PDLIM3, NKD2, GSG1L2, TRPM1, AIPL1, HCN2, SLC4A8, DLX5, ETV3L, GJA3, TNFRSF11B, ARHGAP36, SLURP1, ADRB3, AKAP6, SLITRK2, PLPP4, TNFSF14, MMP17, KRT83, NKAIN4, CCDC89, TRIP10, TMEM176A, CT45A10, CARD18, MC2R, ITGBL1, GNGT1, TRIML2, GSG1, KRTAP10-10, TPBGL, RDH8, ILDR2, BOLL, ENAM, OR14A16, ABCD2, FAM110C, OGN, GNAT1, GARIN5B, PLEKHG6, CLYBL, PPP1R17, POU3F4, KIAA1210, SLCO4C1, SNTG2, CXCR4, LEFTY2, NDP, AGXT, KSR2, POU3F2, CCER2, BMP4, COLGALT2, SPTLC3, SLC2A14, PCOLCE, CRLF1, CDX2, DEFB124, TMEM244, PLCZ1, FBXL7, MAGEA6, PRPH, SBK2, FGF20, PRLR, LEF1, KRT32, LY6L, FIGN, ASIC4, CALCB, NPTX1, FABP7, PRODH2, ABHD12B, VSTM4, GAD1, EVC2, RGPD3, MDFI, LYVE1, SPMIP9, ROBO3, PDGFRA, PRR23A, FAM216B, CMTM5, COL21A1, GPR87, OR2T33, MYOD1, AMHR2, ASPG, CFHR3, MAGEA12, BOC, ASCL2, MYO16, TTC9B, SYCE1, EN2, APOBEC4, TSTD1, CCL13, GLP2R, PKHD1, CLIP2, POSTN, PLPPR5, GSG1L, PTX3, PDC, TKTL1, GLIPR2, SNCAIP, GPR160, POU5F1B, TNFRSF18, SLC24A2, NTN3, SCGB1D2, MYL7, EIF4E1B, PLSCR2, DOCK8, SSTR4, MSR1, HAND1, BCL2L10, CYYR1, EML1, GAB1, CFAP52, PNLIPRP1, GLYAT, RGL1, ZNF99, CDHR1, VSX2, CCDC122, OLIG3, IL25, NPHS1, WDR72, TULP1, CHL1, NKD1, EVPL, METRN, CCER1, TAMALIN, SLITRK1, CPNE6, C14orf180, CPLX4, GPRIN2, CT45A1, PDPN, HHIP, CSAG1, FGA, ABCA7, KRTAP10-11, HAND2, RNASE8, RTP5, CRABP1, SOX2, RP1, KRT33A, CHDH, MDFIC, ABCC6, SLC22A16, SATB2, GABRG2, PDX1, PRDM12, SEMA6A, PROM1, SEMA3F, CAMKV, DAND5, KLHDC7A, F3, TGFA, GABRA5, ANKRD33, FOXL2, CDH4, KRT14, GALP, ODAD2, LAMP5, RSPO2, SLC35D3, CNTN2, IRX1, PTPRK, MAP1LC3C, APC2, LOC102723475, BSX, ASTL, CYP4F2, CLC, ACTL8, HECW1, NPW, MOB3B, SCG5, SPATA3, GUCA2A, BARHL2, PCSK2, SLCO2A1, TCERG1L, SLC6A18, USP43, PCDHAC2, PPP1R14C, POTEE, ADRB1, MAGEA4, NOVA2, CCND1, TFPI2, IGF2, BLK, MYOG, ADGRG3, WIF1, TMEM235, LIN7A, SH2D3A, NTNG1, ESYT2, SLCO1B1, SI, FAT2, LMOD2, KCNJ1, CTCFL, A4GALT, KCNA1, OR1J2, MYZAP, POTEF, FOXP4, CTTNBP2, FZD10, FOXB1, KCNA2, ATP6V0D2, HOXC13, CDX1, CNPY1, TGFB2, IMPG1, PDE6A, NXPH1, FAM133A, KCNH5, DACT1, AHNAK, KCNMB1, AKAIN1, RBP1, FLRT2, SSTR1, TFAP2A, MYCN, DNTT, CHRM4, LHCGR, ANKRD34C, OPALIN, RGS9BP, ZFP42, RBM24, INHBB, TAC1, PRICKLE2, CLMP, NGFR, GCGR, PDE6H, KRT31, OR2T8, SST, RNF175, POU3F3, FGF14, MNX1, NHLH1, CCDC172, BCL11B, ZNF521, RSPO4, OR2AK2, CNTN6, STMND1, ADGRG1, GRM8, TNNT2, GLI1, APCDD1L, SOX3, GRIN2C, NPFFR2, GRIA2, UGT3A1, ABLIM3, KCNJ18, KIRREL2, DKK2, ATP6V1G3, KCNG4, NR2E3, DLX1, PDGFC, NXPH4, PDE1C, CSAG2, PTH, BANF2, FAM43B, FKBP10, GABRR1, ALDH1A3, AIF1L, TMEM176B, LMO1, RAX, OR9Q1, NEFM, OR2AT4, ARL4D, SFN, TMEM169, LMAN1L, GRIA4, CER1, UBASH3B, TPPP3, RD3, NALCN, MTNR1A, ENPP3, TACR3, INSRR, ABCB4, RAX2, EBF2, PRSS21, GBP7, XCL1, HCAR3, ITIH2, PPP2R2B, SLC1A7, GLYATL2, PAQR9, CACNA1A, OR1N1, BMP10, ELN, COLEC12, PLA2G12B, ART3, ZFPM2, GLI2, LIN28A, CACNA1G, RBP3, TRIM58, CYBRD1, VIPR2, NAV2, MYOC, AQP7, DIRAS2, EYS, PI16, KCNQ5, RD3L, GNG3, SLC6A17, TMEM98, GALNT15, GREB1L, RUNX2, HOXA1, SLFN11, EN1, APOD, CNBD1, GATA5, ELF5, SPNS2, CEACAM7, RABGAP1L, TTLL10, GRXCR2, NDST3, LHX3, ROM1, COL27A1, SLC13A4, MYCL, OSR2, ADGRA1, KANK4, KRT9, FGF5, HCAR1, APBA2, ASMT, TNNI1, DCT, PHYHD1, MYOCD, GPR88, XDH, PABPC5, ASCL4, PRAME, TNP1, AKR1B10, C2CD4A, TSPEAR, ANO2, SLC26A7, CLEC10A, APP, KLK4, LRRTM1, WNT6, KRT17, PRAP1, BSPH1, FSTL5, GNG13, GABRE, CYP26A1, RSPO1, RDH12, IGLON5, FRRS1L, SULT1C4, PALM3, KRTAP10-6, ASCL1, SLITRK3, RS1, NEBL, GCNT2, RASGRF2, MCF2L2, OR2W3, SOX9, FGF2, SPINK5, TFAP2C, JPH4, DKK4, PLXNC1, KRT82, BDKRB1, DISC1, AQP4, LRP2, KNDC1, ABCA4, PALMD, RPTN, DCHS2, RAET1L, PRR35, MUC19, EMID1, DSC3, NDST4, TWIST2, DMRT2, MC4R, C20orf141, LRRC18, TNFRSF9, EMILIN3, FAM181A, ISL2, PCDH11X, PIRT, NEUROD6, NRG1, KCNH6, FBLN1, GNB3, MUC7, SPHKAP, KCNV2, ADORA1, BEST3, CABP7, SPOCD1, TSHZ3, MROH2B, LOXL4, TMEM278, PCOLCE2, TYR, FGF19, ANKRD33B, PGC, CPED1, MYL1, MAGEA10, ARHGAP9, SMOC2, NEU2, F9, PDE11A, BCO1, SLC7A3, GAS1, USH2A, SLC5A12, COL19A1, TBX21, CSAG3, HMGN5, CDH23, PCGF5, RPRML, NRL, PPP1R3A, EGFR, PRPH2, RASSF9, DKK1, LRIT2, TNC, TPRX1, NPR3, JAG2, KPRP, CFTR, CD19, PAX6, RXRG, TAL2, TPO, MLC1, COL25A1, MOCOS, ST6GAL2, SFRP1, CACNA2D4, LHX5, IMPG2, RNF43, KLK3, SLC6A19, MC5R, WFIKKN2, SAMD11, SLC38A5, APELA, USP2, LAD1, FAM131B, AFF3, EPB41L4B, PCNT, ELSPBP1, CSMD1, PAX1, RPH3A, EXPH5, EDN3, ZAN, GNGT2, NTN1, FEZF2, RPRM, ATP1A2, GPR78, EDA2R, IL1RAPL2, LHX1, DMRTA1, SULF1, GPR68, OR1B1, PVALB, DRD2, SMLR1, TERT, HS3ST3A1, MAGEC3, IRX6, GCG, LCNL1, FOXL2NB, ADGRD2, DEFA5, TNFRSF19, KLK10, ITIH5, COL13A1, CHIA, HSPB3, CNGB3, CCIN, NOTUM, RTN4RL1, ATP2A3, CEMIP, TGM3, EHF, SRL, KRTAP10-7, ANGPTL2, LAPTM4B, ANKRD35, PYY, ELAVL3, DAB1, TMEM229B, OSTN, IL9R, KLHL13, GCK, CABP5, CHST9, GRK1, FOXA3, PAPPA2, FGF9, EPHA8, GPR155, RNF112, C1QL1, CLEC4C, CNGA1, CPA5, IL20RA, ARR3, WNT10A, PDE6G, KCNJ12, TRPC3, SHOX, ROBO2, GRB14, AANAT, OC90, TDRD9, CLU, C16orf89, IGFBPL1, CRX, LHX9, GUCA1C, CXCL14, RASGEF1C, LACTBL1, SHD, MAGEA3, TLX2, GPR61
Column: vdaf194_suppl_supplementary_tables_3.xlsx-DE_genes_Gr3_vs_other-Gene_name

Paper: PMC12559851 (part 7 of 9)
